Paper: PMC6968804
Source: Rummagene, which extracts columns of genes from supplementary tables. Genes are given as human symbols even where the study used another organism, and not in the table's order.

Column: ott-13-323.nxml--Gene_Symbol
Caption: to further analysis (Supplementary Figure 2). The details of these genes are presented in **Table 1**  The Detail Information of Key Genes Overlapped in the Three GroupsBone Metastasis/PrimarySNRPNARNT2ERLIN2HDGFRP3YBX2ERO1LBEBF4
Genes (7): ARNT2 EBF4 ERLIN2 ERO1B HDGFL3 SNRPN YBX2
